Source: Rummagene, which extracts columns of genes from supplementary tables. Genes are given as human symbols even where the study used another organism, and not in the table's order.

Genes (43): PYGM TRAF5 BCL2 CHMP4A TRAF2 PLA2G4B IL33 IFNG CASP1 SLC25A5 BIRC3 ALOX15 PLA2G4C IFNGR2 CASP8 BID TNFSF10 FADD BAX RNF31 CHMP1B VDAC1 CHMP4C TICAM2 PARP1 MAPK10 AIFM1 PGAM5 TNFRSF10A FASLG STAT1 CAMK2A HSP90AA1 IL1B TNF STAT5B IL1A CYBB ZBP1 PLA2G4E TLR4 PLA2G4F IRF9
Column: 12957_2022_2802_MOESM3_ESM.xlsx-Sheet1-NRGs_AND_DEGs
Caption: Functional enrichment analysis was performed to determine the biological characteristics of the 4**3**  Additional file 3: Table S3. 25 NRGs among the DEGs between CESC and normal samples. Abbreviations: CESC, Cervical squamous cell carcinoma and endocervical adenocarcinoma

Genes (6): SLC25A5 TICAM2 CYBB IL1B IL1A CAMK2A
Column: 12957_2022_2802_MOESM4_ESM.xlsx-Table_S3-Genes
Caption: SLC25A5, and TICAM2, and determine their association with the prognosis of CESC patients (Table S**4**)  Additional file 4: Table S4. Six NRGs associated with prognosis in CESC. Abbreviations: CESC, Cervical squamous cell carcinoma and endocervical adenocarcinoma

Genes (159): PLA2G4E PARP1 PLA2G4D H2AB2 TNF IFNA7 H2AC15 IFNA13 VPS4B H2AX IFNG FAS GLUD2 PYCARD ZBP1 H2AC21 USP21 IFNA21 CAMK2B FTH1 HMGB1 CHMP6 TRADD BIRC3 JAK2 CHMP4C CASP8 IFNA5 STAT6 SPATA2L PPID CHMP3 CHMP4A H2AJ H2AC11 IFNA8 H2AC6 TRAF5 MAPK8 MACROH2A2 TLR3 IRF9 PPIA CFLAR STAT1 SLC25A6 TNFSF10 PLA2G4C H2AZ1 PLA2G4F H2AC14 VDAC3 BCL2 FTL HSP90AB1 MAPK9 CHMP1B TYK2 TNFRSF1A TNFRSF10A PYGL H2AC18 JAK1 H2AC16 GLUD1 JMJD7-PLA2G4B IFNB1 FAF1 H2AC4 MLKL PYGM GLUL H2AC17 H2AB1 H2AB3 CYBB IL1A CASP1 PLA2G4A JAK3 H2AC12 IFNGR1 H2AC19 PLA2G4B TICAM1 HSP90AA1 VDAC2 CHMP1A VPS4A CAPN2 IFNGR2 EIF2AK2 PYGB CYLD CAPN1 TRAF2 RIPK1 STAT2 CHMP2B NLRP3 TRPM7 TNFAIP3 IFNA2 SLC25A5 TLR4 CHMP2A STAT3 MAPK10 PGAM5 H2AC20 SMPD1 FASLG BID SPATA2 SHARPIN CHMP4B IFNA10 H2AC7 CAMK2A STAT4 IFNAR2 IFNA6 BIRC2 RNF103-CHMP3 RBCK1 DNM1L IFNAR1 CAMK2D IL33 FADD CHMP7 BAX RNF31 CAMK2G STAT5B H2AC13 H2AC8 IFNA1 VDAC1 H2AZ2 MACROH2A1 AIFM1 IFNA16 TNFRSF10B RIPK3 H2AC1 H2AC25 IFNA14 STAT5A SLC25A4 TICAM2 SQSTM1 XIAP SLC25A31 IFNA4 IFNA17 IL1B ALOX15 CHMP5
Column: 12957_2022_2802_MOESM2_ESM.xlsx-Sheet1-gene
Caption: We obtained the gene expression profiles, survival, and clinical data of 306 tumors and **2**  Additional file 2: Table S2. 159 NRGs from KEGG in CESC. Abbreviations: CESC, Cervical squamous cell carcinoma and endocervical adenocarcinoma

Paper: PMC9575203
